Paper: PMC6634788 (part 3 of 3)
Gene lists read by software from the paper's tables and supplementary files (Rummagene). Names were converted to human gene symbols, whatever the organism studied; row order is not kept.

Column: pone.0218989.s005.xlsx-S3A_File-Unnamed_7
Caption: The 3258 gene entities (up = 2140; down = 1118) (**S3A File**)  Database annotation of significant gene entities from HPV associated cancer.List of differentially expressed genes obtained from HPV based analysis (A). List of Gene Ontology categories from TOPPFUN enrichment analysis for HPV associated cancer (B). List of KEGG and Reactome pathways obtained from TOPPFUN enrichment analysis for HPV associated cancer (C).(XLSX)  Click here for additional data file
Genes (2280): A1CF A2M A4GALT AAMP ABCA12 ABCB5 ABCC11 ABCF3 ABHD12 ABHD17A ACD ACIN1 ACKR2 ACO2 ACOT13 ACOT7 ACRV1 ACSBG2 ACSL6 ACTA1 ACTA2 ACTN1 ACTN4 ACYP2 ADAD1 ADAM21 ADAM22 ADAM29 ADAM7 ADAMTS4 ADCY3 ADCYAP1R1 ADGRD2 ADGRE5 ADGRF3 ADGRG6 ADHFE1 ADIRF ADISSP ADRB2 ADRM1 AEBP1 AFF2 AGBL1 AGBL5 AGL AGXT2 AHCYL2 AIF1L AKAP6 AKR1C3 AKR1E2 AKT1 AKT1S1 ALDH18A1 ALDH1A1 ALG12 ALG6 ALKBH4 ALKBH6 ALKBH7 ALLC ALOX5AP ALS2CL ALYREF AMBN AMHR2 AMN1 AMOT AMT ANGPT2 ANGPT4 ANGPTL2 ANHX ANKRD30BL ANKRD34A ANKRD36C ANKRD55 ANO1 ANO7 ANXA10 ANXA6 AP1M1 AP2B1 AP2M1 AP2S1 AP4M1 APH1A APOA5 APOBEC3D APOBEC4 APOD APOH APOL5 APPL2 AQP1 ARAP2 ARF5 ARFRP1 ARHGEF28 ARHGEF38 ARK2C ARL13B ARL16 ARL2 ARL2BP ARL8A ARMC10 ARMC5 ARPC1A ARPC1B ARPC5 ARR3 ARSK ART1 ART5 ASB10 ASB12 ASB14 ASB16 ASCC2 ASCL3 ASIC1 ASL ASNS ASPN ASPRV1 ASPSCR1 ATAT1 ATCAY ATG16L2 ATG3 ATG9B ATP10B ATP13A2 ATP13A5 ATP1B2 ATP5F1D ATP5MC2 ATP5PD ATP6V0D1 ATP6V0D2 ATP6V1C2 ATP6V1G2 ATP8B2 AURKAIP1 AURKC AVPR1B AXL B3GAT1 B3GNT9 BAD BAMBI BANF1 BANF2 BARX1 BAX BBC3 BCAT1 BCL2A1 BCL2L14 BCL2L15 BCL3 BCL7C BDKRB2 BEST1 BEST2 BEX4 BGN BHMT BID BIK BLOC1S1 BLOC1S6 BMP15 BMX BOD1 BOLL BOP1 BORCS5 BPIFA1 BPIFA3 BPIFB4 BPIFB6 BPIFC BPY2 BRCC3 BRD7 BSG BTBD18 BTBD2 BTN1A1 BTNL2 BTNL3 BTNL8 BTNL9 BUD23 BUD31 C10orf143 C10orf67 C10orf88 C10orf90 C11orf24 C11orf96 C12orf57 C14orf39 C16orf78 C16orf82 C18orf54 C19orf84 C1QA C1QB C1QC C1QTNF12 C1R C1orf105 C1orf94 C20orf173 C20orf203 C21orf91 C22orf15 C2orf76 C2orf92 C3orf49 C4BPA C4orf17 C5AR1 C5orf58 C6 C6orf15 C8B C8orf33 C8orf82 CA1 CA14 CA7 CABP4 CABP5 CACFD1 CACNA1F CACNG4 CACNG6 CADM1 CALB1 CALHM1 CALHM4 CALU CAMK1G CAMK2A CAPG CAPN3 CAPNS1 CARD19 CARM1 CARNS1 CARS1 CASP14 CASQ1 CASQ2 CATSPER3 CATSPERZ CAV2 CBLL2 CBLN1 CBLN2 CBLN3 CBR1 CCDC102A CCDC106 CCDC124 CCDC13 CCDC14 CCDC146 CCDC152 CCDC158 CCDC17 CCDC172 CCDC177 CCDC178 CCDC22 CCDC54 CCDC62 CCDC69 CCDC7 CCDC77 CCDC85B CCKBR CCL11 CCL16 CCL2 CCL21 CCL25 CCN2 CCN6 CCNB3 CCND1 CCNDBP1 CCNK CCNQ CCR4 CD14 CD151 CD160 CD163 CD1A CD1B CD1C CD300LB CD300LG CD33 CD37 CD52 CD55 CD70 CD74 CD79A CD80 CD83 CDA CDC37 CDC42EP1 CDC42EP5 CDC50B CDC7 CDCA7 CDH11 CDH17 CDH22 CDH24 CDH5 CDK15 CDK2AP2 CDK6 CDK9 CDKN2A CDKN2AIP CDKN2B CDON CEBPB CELSR3 CENATAC CENPB CENPK CEP19 CEP95 CER1 CETN1 CFAP157 CFAP263 CFAP276 CFAP36 CFAP44 CFAP99 CFD CHAD CHAMP1 CHCHD10 CHCHD2 CHIC2 CHIT1 CHMP1B CHMP2A CHODL CHP2 CHRM2 CHRM4 CHRM5 CHRNA2 CHRNA3 CHRNA9 CHST2 CHST3 CHST4 CHUK CIAO2B CIB4 CIDEC CILP CITED2 CITED4 CIZ1 CLDN16 CLDN17 CLDN19 CLDN3 CLDN7 CLEC1A CLEC3A CLEC4F CLIC3 CLIP2 CLK1 CLMB CLMP CLNK CLPP CLPTM1 CLRN1 CLRN3 CLU CLVS2 CMAS CMTM5 CNDP1 CNN1 CNN3 CNOT12 CNOT3 CNPY3 CNR2 CNRIP1 CNTD1 CNTNAP1 COCH COG7 COL10A1 COL12A1 COL15A1 COL1A1 COL1A2 COL27A1 COL3A1 COL4A2 COL4A4 COL4A5 COL5A1 COL6A1 COL6A2 COL8A1 COL9A2 COL9A3 COLEC10 COLEC12 COMMD1 COMP COPB2 COPE COPG1 COQ10A CORO1A CORO6 COTL1 COX17 COX5B COX7A1 COX7B COX8A COXFA4L2 CP CPA2 CPA3 CPA4 CPB1 CPE CPEB1 CPN2 CPT1A CPXM1 CRABP2 CRB1 CRHBP CRIP1 CRIP2 CRISP1 CRISP3 CRISPLD1 CRK CRYAB CRYGS CSF2RA CSN2 CSN3 CSNK2A2 CST1 CST3 CST8 CT55 CTSD CTSE CTXND1 CUL2 CUZD1 CXCL1 CXCL2 CXCL3 CXCL5 CXCL6 CXCL8 CXCR2 CXorf65 CYBA CYBB CYP20A1 CYP27B1 CYP2C19 CYP2C9 CYP2J2 CYP2S1 CYP3A4 CYP3A43 CYP4F12 CYP4Z1 CYP8B1 CYSLTR2 CYSTM1 DAGLB DAND5 DAO DAPK3 DCD DCHS2 DCPS DCSTAMP DCXR DDA1 DDAH2 DDOST DDR2 DDX17 DDX25 DEFA6 DEFB118 DEFB124 DEFB125 DENND1C DENND4B DGAT1 DGKH DGKK DHCR7 DHX36 DIS3L DISP3 DLGAP2 DLST DMD DMKN DNAAF2 DNAH11 DNAI2 DNAJB1 DNAJC17 DNAJC19 DNAJC5B DNAJC5G DNASE2 DNHD1 DNLZ DNTTIP1 DOK4 DPF3 DPP6 DPYSL3 DRAP1 DRC1 DRC4 DRD5 DRP2 DTD1 DTX2 DUS3L DUS4L DUSP5 E2F8 EBLN2 EBNA1BP2 ECD ECM1 ECSIT EDA2R EDEM2 EDIL3 EEF1A2 EEF1AKMT3 EFCAB5 EFEMP2 EFHD2 EFNA3 EHMT1 EID1 EIF2S2 EIF3F EIF3I EIF4EBP1 EIF4G1 EIF5A ELAVL2 ELOB ELOVL1 EMC8 EMD EMILIN1 EML1 EMP3 EN1 EN2 ENAM ENG ENGASE ENKUR ENPEP ENPP2 ENPP7 EPB41L4A EPB42 EPHA8 EPHX1 EPPIN EPPK1 EPS8 EPS8L3 ERCC4 ERF ERGIC3 ERI3 ERICH6 ERVFRD-1 ERVV-1 ERVW-1 ESPNL ESRRG EVA1B EXOC3L2 EXOSC4 EZH1 EZH2 EZR FAAH2 FAAP24 FABP4 FADD FADS2 FAHD1 FAIM FAM135B FAM13B FAM161B FAM163A FAM174C FAM178B FAM181A FAM184A FAM185A FAM186B FAM20B FAM229B FAM78B FAM81A FANCC FANCD2OS FANCG FANCL FAP FAXDC2 FBLN2 FBLN5 FBN1 FBXO43 FBXW10 FBXW4 FCER1G FCGBP FCN1 FER1L5 FERMT2 FEV FGA FGF14 FGF16 FHAD1 FIP1L1 FIS1 FKBP14 FKBP2 FKBP7 FLII FLNA FLRT1 FLYWCH2 FMO4 FMOD FNBP4 FNDC1 FNDC7 FNDC9 FOSB FOXF2 FPR3 FRMD1 FRMD8 FRMPD3 FRRS1L FSCN1 FSCN3 FSD2 FSHR FTH1 FUS FUT8 FUZ FXYD4 FZD2 G0S2 G6PC1 G6PC2 G6PD GABPB2 GABRA4 GABRB2 GADD45GIP1 GAL GALNT7 GALR3 GANAB GARIN2 GARIN4 GARIN6 GARNL3 GATAD1 GCHFR GCNA GCSAM GDE1 GDF9 GET3 GFI1B GFRA3 GFRA4 GFUS GGA1 GINM1 GJA10 GJB4 GJD2 GK2 GKN2 GLB1L3 GLDN GLP1R GLRA2 GLRX5 GLUD2 GLYAT GMFG GML GMNC GMPPA GNA14 GNAO1 GNB1 GNB2 GNG11 GNRH1 GOLM1 GON7 GP1BA GPA33 GPBAR1 GPBP1L1 GPI GPN2 GPR101 GPR12 GPR156 GPR158 GPR171 GPR19 GPR27 GPR52 GPR6 GPR61 GPR62 GPRASP1 GPRC6A GPRIN2 GPS1 GPX3 GPX4 GPX7 GPX8 GRAMD1A GRAMD2A GREB1L GREM1 GRID1 GRINA GRIP2 GRM6 GRN GRPR GSAP GSDMB GSTA5 GSTM5 GSX1 GTF2F1 GTF2H4 GTSF1L GUCA1C GUK1 H1-10 H2AJ H2AP H2BC9 H3C6 H4C4 HABP2 HACE1 HAL HAND1 HAPLN4 HAT1 HAUS5 HBB HCFC1R1 HCK HDAC8 HDGFL1 HEATR9 HEBP1 HECTD4 HECW1 HES4 HHATL HIRA HLA-DRA HM13 HMG20B HMGCS1 HMOX2 HNF1B HNRNPF HOOK1 HORMAD2 HOXD13 HPCAL1 HPX HRAS HS3ST2 HS3ST4 HSBP1 HSD3B2 HSF1 HSF5 HSP90AB1 HSP90B1 HSPA13 HSPA4 HSPA5 HSPA6 HSPB1 HSPB6 HSPG2 HTR1B HTR1E HTR1F HTR3A HTR3B HTR3C HTRA4 HVCN1 HYAL2 HYAL4 ICAM1 ID1 ID3 IDH3G IDO2 IFI27L1 IFI44 IFNA13 IFNA14 IFNA17 IFNA21 IFNA4 IFNA7 IFNE IFT57 IFT70A IGDCC3 IGFBP2 IGFBP3 IGFBP4 IGFBP5 IGFBP6 IGSF5 IHO1 IKBIP IL10RB IL11RA IL17RB IL1A IL1B IL1RAPL2 IL24 IL2RG IL32 IL33R IL5RA IL6 ILF2 IMP3 IMP4 IMPA2 INA INHBB INHBC INO80E INPP1 INPP5E INSM2 INTS6L IPCEF1 IQCC IQGAP3 IRAK4 IRX1 IRX2 ISL1 ISLR ISOC2 ISX ISY1 ITGA10 ITGA5 ITGAD ITGB2 ITGB4 ITIH2 ITM2C ITPRIPL1 ITSN1 IZUMO2 JCHAIN JOSD2 JUNB KANSL1L KANSL3 KASH5 KCNA2 KCNA5 KCNB1 KCNE2 KCNG4 KCNJ1 KCNK3 KCNMB3 KCNQ3 KCNS1 KCNU1 KCNV1 KDELR3 KDM1A KEL KGD4 KHDC1 KHDC4 KHDRBS2 KIAA1210 KIAA1549L KIAA2012 KIF21B KIF22 KIF2B KIF5A KIR3DL3 KIR3DS1 KISS1R KLF14 KLF15 KLF2 KLHDC3 KLHDC7A KLHDC7B KLHDC8A KLHL34 KLHL4 KLHL41 KLK10 KLK3 KLK4 KLLN KMT2E KNCN KRABD3 KRI1 KRIT1 KRT15 KRT18 KRT2 KRT23 KRT33B KRT35 KRT38 KRT71 KRT73 KRT76 KRT8 KRT82 KRT9 KRTAP1-3 KRTAP1-5 KRTAP10-11 KRTAP10-12 KRTAP11-1 KRTAP13-1 KRTAP17-1 KRTAP2-2 KRTAP2-3 KRTAP3-1 KRTAP4-12 KRTAP4-2 KRTAP4-5 KRTAP4-6 KRTAP4-8 KRTAP4-9 KRTAP5-8 KRTAP5-9 KRTAP7-1 KRTAP8-1 KRTAP9-4 KYAT1 L3MBTL4 LALBA LAMA2 LAMB1 LAMB3 LAMTOR1 LAMTOR2 LAMTOR4 LBP LCA5L LCE1E LCN6 LCP1 LCT LDAF1 LDLR LEAP2 LECT2 LENEP LENG1 LEP LGALS1 LGALS14 LGALS4 LHFPL4 LHX3 LHX8 LIAS LILRA3 LIMD1 LINGO1 LIX1 LLPH LMAN1L LMAN2 LMNA LMNTD1 LMO2 LMX1A LOC100129098 LOC728392 LONP1 LONRF3 LOX LOXL1 LOXL2 LPCAT3 LRFN3 LRGUK LRP5 LRRC17 LRRC25 LRRC42 LRRC43 LRRC52 LRRC69 LRWD1 LSM2 LSM5 LSM7 LSMEM1 LSR LTB4R2 LTC4S LTF LUC7L3 LUM LUZP2 LUZP4 LXN LY6E LY6G5C LY75 LYAR LYG1 LYPD4 LYPD8 LYRM4 LYSET MACO1 MAD1L1 MAD2L2 MADCAM1 MAFF MAGEA1 MAGEA11 MAGEA3 MAGEA6 MAGEH1 MAJIN MALL MAMSTR MAP1B MAP1LC3B MAP1S MAP2K2 MAP3K19 MAP4K2 MAP6 MAP7D2 MAPK10 MARCKS MAS1 MAT1A MATK MAZ MBD6 MBTPS1 MC2R MC4R MC5R MCFD2 MCHR2 MCTP2 MDFI MDH1B MDK MDN1 MED12L MED16 MED30 MED6 MEGF10 MEGF11 MEI1 MEP1B MEPE MESP2 MFAP2 MFAP4 MFAP5 MFSD6L MGAT4B MGLL MGMT MGP MGST1 MGST2 MICOS13 MID1IP1 MIF MIX23 MKRN1 MLIP MMP10 MMP11 MMP2 MMP26 MNAT1 MND1 MNDA MOB3A MOB3B MORC3 MORN2 MOV10L1 MPDU1 MPG MPP3 MPST MPV17L MPZ MRAP MRAP2 MRGPRF MRGPRX2 MRLN MROH2A MROH2B MROH7 MRPL10 MRPL13 MRPL17 MRPL19 MRPL2 MRPL21 MRPL34 MRPL37 MRPL38 MRPL4 MRPL40 MRPL42 MRPL44 MRPL52 MRPL54 MRPS10 MRPS12 MRPS17 MRPS2 MRPS28 MRPS34 MRPS7 MRTO4 MS4A5 MS4A8 MSC MSL2 MT-CO3 MT-ND2 MT-ND6 MT4 MTCL1 MTFMT MTFR1L MTIF3 MTLN MTMR8 MUC19 MUC5AC MVD MVP MX2 MXRA8 MYC MYDGF MYH9 MYL1 MYL6B MYL9 MYLK4 MYO15A MYO1D MYO1E MYO1H MYOC MYOZ3 MYSM1 MZB1 NAA11 NAA25 NAPA NAPB NAT2 NAXE NCAPD2 NCBP1 NCBP2AS2 NDN NDUFA13 NDUFA3 NDUFAF2 NDUFAF3 NDUFB10 NDUFB4 NDUFB7 NDUFS4 NDUFS7 NDUFS8 NDUFV2 NDUFV3 NEBL NEFH NEU1 NEU3 NEUROD4 NEUROD6 NFKB1 NFKB2 NFKBIB NFKBIL1 NFU1 NFYC NGEF NHERF4 NHLRC4 NICOL1 NID2 NINL NIPSNAP3A NIPSNAP3B NKAIN3 NKG7 NLRC3 NLRC5 NLRP1 NLRP13 NLRP2B NLRP8 NLRP9 NMBR NME4 NME9 NMNAT2 NMUR2 NNMT NOB1 NOP10 NOS1AP NOS3 NOVA1 NOXA1 NPAP1 NPC2 NPDC1 NPHS2 NPTX2 NPW NPY5R NR1H2 NR2F6 NRBF2 NRBP1 NRTN NSMCE3 NT5DC2 NT5E NTHL1 NTM NTNG1 NTRK3 NTS NTSR2 NUBPL NUCB1 NUDCD2 NUP153 NUP210L NUPR1 NUTF2 NUTM1 NXPE4 NXPH2 NYAP2 OCA2 ODF1 ODF4 OGDH OGT OLFM4 OLFML2B OPALIN OPHN1 OPN4 OPN5 OPRPN OR10A4 OR10A5 OR10H3 OR10J1 OR13C4 OR14J1 OR1A1 OR1A2 OR1C1 OR1D2 OR1F1 OR1G1 OR1J2 OR1Q1 OR2B2 OR2B3 OR2B6 OR2C1 OR2H1 OR2H2 OR2J3 OR2S2 OR4D1 OR4D2 OR51B2 OR51B4 OR51B5 OR51B6 OR51E1 OR51I1 OR51I2 OR51M1 OR52A1 OR52D1 OR5I1 OR5L2 OR5P2 OR5P3 OR6A2 OR6B1 OR7A5 OR7C2 OR8B8 OR8D1 OR8D2 OR8G1 ORAI1 OSGEP OSM OST4 OSTF1 OTC OVGP1 OXER1 P2RX4 P2RY1 P2RY4 P3H3 P3H4 P4HB PABIR2 PACS2 PAK1IP1 PAK3 PAM16 PAN3 PAQR6 PARP12 PARP14 PAX1 PAXBP1 PAXX PBK PBOV1 PCBD1 PCDHB1 PCF11 PCNT PCOLCE PDAP1 PDCD5 PDE3B PDE4B PDE6G PDGFC PDGFRB PDGFRL PDIA3 PDIA5 PDILT PDLIM2 PDYN PDZK1IP1 PEBP1 PECAM1 PER3 PET100 PEX10 PFDN5 PFN1 PGBD4 PGC PGLS PGLYRP4 PHB1 PHF23 PHLDA1 PHLPP2 PHOX2B PHYHIPL PIBF1 PIGH PIGX PIK3C2G PIK3CA PILRA PIN1 PIRT PITPNM3 PITX2 PJVK PKD1L2 PKHD1 PKIG PKM PKN1 PKN3 PKP1 PKP3 PLA2G2D PLA2G3 PLAAT1 PLAC1 PLAC8L1 PLAT PLAUR PLCD4 PLCXD3 PLD3 PLEC PLEKHG4B PLEKHO1 PLIN1 PLIN2 PLK1 PLOD1 PLPBP PLPP2 PLPP3 PLTP PLVAP PM20D1 PMFBP1 PMP22 PNISR PNKP PODXL2 POF1B POGLUT2 POLD2 POLD4 POLR2E POLR2F POLR2I POLR2J POLR2L POLR3K POM121L12 POMK POPDC1 POR POSTN PPARGC1B PPDPF PPID PPIL1 PPP1CA PPP1R14A PPP1R14B PPP1R14D PPP1R16A PPP1R17 PPP1R2 PPP1R27 PPP2R1A PPP2R2B PPP3R1 PPP4R3A PPRC1 PQBP1 PRAME PRAMEF10 PRAMEF11 PRAMEF12 PRB4 PRCC PRCD PRDM12 PRDM14 PRG3 PRICKLE3 PRKAG3 PRKCD PRKDC PRKG2 PRL PRMT1 PRMT7 PROCR PROK1 PROK2 PROM1 PROP1 PRPF19 PRPH PRPH2 PRR23E PRR30 PRR7 PRRC2A PRRX1 PRSS21 PRSS33 PRSS36 PRSS37 PSAPL1 PSENEN PSG1 PSG2 PSG7 PSG9 PSKH2 PSMA7 PSMC3 PSMC4 PSMD11 PSMD3 PSMD8 PSPH PTBP2 PTCHD4 PTH2 PTK7 PTMS PTOV1 PTPN6 PTPRT PTX3 PURG PUSL1 PXMP4 PXT1 PYHIN1 PZP QPCT RAB26 RAB27B RAB39A RAB3IL1 RAB5C RAB8A RABAC1 RABGGTB RAC3 RAD23A RANBP1 RANBP17 RANBP3 RANGAP1 RAPGEF3 RARRES1 RARRES2 RASA3 RASGEF1B RASGRF1 RASL10A RBBP5 RBIS RBM3 RBM38 RBM42 RBM6 RBP1 RCC1 RCN3 RCVRN RDH12 REC8 REG4 RELB REN RET RFC2 RFPL2 RFPL3 RFXANK RGS1 RGS10 RGS5 RGSL1 RHBDD2 RHBDL3 RHEBL1 RHOA RHOB RHOC RHOV RIBC1 RIC3 RIMBP2 RIPK2 RLBP1 RMND1 RNASE1 RNASE3 RNASE7 RNASEH2B RNF126 RNF13 RNF149 RNF157 RNF19B RNF212B RNF213 RNF25 RNF32 RNPEP ROMO1 RP1L1 RPA2 RPH3A RPL19 RPL22L1 RPL23 RPL28 RPL29 RPL36 RPL36AL RPL39L RPLP2 RPN1 RPP25 RPS5 RRAS RRBP1 RRH RRS1 RSL1D1 RSPH14 RTBDN RTL3 RTL9 RTP3 RUSF1 RUVBL1 RUVBL2 RYK RYR1 RYR3 S100A11 S100A12 S100A13 S100A4 S100A6 S100A7 SAFB SAG SAMD13 SAMD15 SART1 SAV1 SAXO1 SBNO2 SCAI SCAND1 SCFD1 SCGB2B2 SCGB3A2 SCN10A SCN2A SCN3B SCO1 SCT SDC2 SDF2L1 SDF4 SEC11C SEC14L3 SEC14L5 SEC16B SEC31B SEC61A1 SEC61G SELENOM SELENON SELENOP SELENOT SEMA3C SEMA5B SEPTIN4 SERINC1 SERPINA1 SERPINA12 SERPINA4 SERPINA9 SERPINB8 SERPINE1 SERPINH1 SERTAD3 SF3B5 SF3B6 SFRP2 SFRP4 SGCB SGCE SGSM2 SH2D1B SH3BGRL3 SH3BP5L SH3GL3 SHE SHOC1 SHOX SIGIRR SIGLEC6 SIM1 SIRPB1 SIRT3 SIVA1 SKA1 SKA3 SLAMF6 SLC10A1 SLC12A5 SLC13A5 SLC14A2 SLC16A3 SLC16A9 SLC17A1 SLC17A3 SLC17A4 SLC17A7 SLC18B1 SLC1A5 SLC22A12 SLC22A2 SLC22A24 SLC22A25 SLC22A3 SLC22A8 SLC22A9 SLC23A1 SLC23A3 SLC24A2 SLC25A1 SLC25A18 SLC25A2 SLC25A34 SLC25A35 SLC25A39 SLC25A40 SLC26A8 SLC26A9 SLC28A3 SLC2A10 SLC2A4RG SLC2A6 SLC30A3 SLC34A3 SLC35F1 SLC36A1 SLC37A2 SLC38A11 SLC38A9 SLC39A2 SLC39A5 SLC39A7 SLC39A8 SLC47A2 SLC4A4 SLC4A8 SLC50A1 SLC51A SLC5A5 SLC5A7 SLC6A12 SLC6A13 SLC6A16 SLC7A9 SLC8A2 SLC8A3 SLITRK1 SLPI SLTM SLX9 SMARCB1 SMARCD3 SMC5 SMCP SMIM1 SMIM10L1 SMIM19 SMIM29 SMOC1 SMPX SMS SMTN SNAP25 SNAP29 SNAPC1 SNAPC2 SNF8 SNRNP40 SNRPD2 SNRPF SNX16 SNX9 SOCS3 SOHLH1 SPAAR SPACA6 SPARCL1 SPATA12 SPATA18 SPATA19 SPATA24 SPATA2L SPATA31F3 SPATA31H1 SPATA32 SPATA46 SPATC1L SPATS1 SPDYA SPHKAP SPI1 SPIN3 SPIN4 SPINK5 SPINT1 SPMAP2 SPMIP2 SPMIP3 SPMIP9 SPNS1 SPOCK1 SPON2 SPP1 SPRR2B SPRR3 SPRR4 SPSB2 SPSB3 SPTBN2 SRD5A1 SRFBP1 SRGAP3 SRGN SRM SRPX SRPX2 SRRM4 SRRM5 SRSF11 SS18 SS18L1 SSB SSBP4 SSC5D SSR3 ST3GAL3 ST6GALNAC4 ST7L STAB2 STAC STAC2 STAG3 STARD3 STARD7 STARD9 STAT3 STAT5A STC1 STEAP1 STIP1 STOML1 STOML2 STPG2 STRC STT3A STXBP3 STYK1 SUGCT SULF1 SULF2 SULT1B1 SV2B SVOPL SYCN SYCP2 SYK SYN1 SYNGR2 SYNGR3 SYNGR4 SYNPO2L SYNPR SYPL2 SYT2 TAAR2 TAAR5 TAAR9 TAC3 TACC3 TACR2 TAF12 TAF7L TAGLN TAL2 TANGO2 TAPBPL TARDBP TARS2 TAS1R2 TAS2R1 TAS2R16 TAS2R38 TAS2R39 TAS2R4 TAS2R41 TAS2R7 TAS2R8 TAT TBATA TBX19 TBXT TCERG1L TCF15 TCHP TCIM TCP11 TCP11L2 TDRD10 TEAD2 TECR TECTB TEDDM1 TEK TERB1 TERF1 TESK2 TEX13B TEX19 TEX55 TFAP2E TFDP2 TFPI2 TGFB1 TGIF2LY TGM5 THAP4 THBS1 THOC6 THOP1 THY1 TICAM1 TIGD3 TIGD5 TIGD7 TIMD4 TIMM13 TIMM44 TIMP1 TIMP2 TIMP3 TKT TLCD3B TLE5 TM4SF4 TMC2 TMCO2 TMED2 TMEFF2 TMEM101 TMEM11 TMEM115 TMEM150B TMEM158 TMEM160 TMEM169 TMEM174 TMEM176B TMEM225B TMEM238L TMEM256 TMEM259 TMEM31 TMEM74 TMEM95 TMEM98 TMPRSS11E TMPRSS15 TMPRSS6 TMSB4X TMTC1 TMX3 TNFAIP6 TNFRSF11B TNFRSF12A TNFRSF18 TNFRSF1A TNFRSF1B TOM1 TOMM20 TOMM22 TOMM40 TP53INP1 TPBGL TPM4 TPPP2 TPRA1 TPRG1 TPRKB TRAPPC1 TRAPPC2L TRAPPC5 TRAPPC6A TREML1 TRH TRHR TRIM25 TRIM41 TRIM45 TRIM67 TRMT13 TRPM6 TRPV4 TSACC TSEN15 TSGA13 TSHB TSNAXIP1 TSPAN4 TSPAN8 TSPYL5 TSSK2 TSSK3 TTBK1 TTC17 TTC21B TTC23L TTC6 TTLL10 TTLL13 TTLL6 TTN TTR TUBB TUBB3 TUBB4A TUBG1 TUSC2 TVP23C TWF2 TWIST1 TWIST2 TWSG1 TXNDC2 TXNDC8 TYROBP UAP1 UBE2D4 UBE2L3 UBE2M UBE2N UBE2T UBE2U UBL4B UBQLN3 UBTF UCHL3 UCMA UCN3 UFD1 UFSP2 UGT2B28 UHRF2 ULBP1 ULBP2 UNC5CL UNC93B1 UPK1A URI1 USE1 USH1C USH1G USP10 USP29 USP39 USP5 UTP3 UVSSA VAMP1 VAMP5 VAMP8 VARS1 VASP VCAN VDAC1 VEGFB VGLL2 VIM VIT VKORC1L1 VN1R2 VN1R4 VN1R5 VPS13A VPS13C VPS28 VPS4B WDR11 WDR18 WDR46 WDR70 WDR72 WDR87 WDR93 WFDC9 WIF1 WNT10B WNT6 WWP2 WWTR1 XAB2 XIRP1 XKRX XRN2 XXYLT1 YBX2 YIPF5 YKT6 YWHAH YY1AP1 ZBED6 ZBTB26 ZBTB41 ZC3H18 ZCCHC12 ZCCHC18 ZCRB1 ZDHHC22 ZFAND3 ZFAND6 ZFC3H1 ZFP92 ZFPL1 ZFR2 ZG16B ZHX1-C8orf76 ZIC3 ZIM2 ZKSCAN8 ZMAT1 ZMAT4 ZMAT5 ZMIZ2 ZNF135 ZNF165 ZNF169 ZNF181 ZNF2 ZNF205 ZNF236 ZNF239 ZNF248 ZNF280A ZNF280B ZNF285 ZNF300 ZNF311 ZNF337 ZNF354C ZNF418 ZNF419 ZNF423 ZNF430 ZNF488 ZNF491 ZNF518A ZNF521 ZNF527 ZNF541 ZNF550 ZNF582 ZNF587B ZNF593 ZNF605 ZNF606 ZNF619 ZNF630 ZNF639 ZNF662 ZNF768 ZNF778 ZNF793 ZNF81 ZNF836 ZNF843 ZNF879 ZNF91 ZNHIT1 ZNRD2 ZP4 ZPBP2 ZSCAN1 ZSCAN16 ZSCAN21 ZSCAN22 ZSCAN30 ZSWIM9 ZWINT ZYX

Column: pone.0218989.s007.xlsx-S5D_File-Unnamed_2
Caption: of the tongue cancer cohort (n = 3508; up = 1753; down = 1755) (**S5A File**)  Database annotation of significant gene entities and percentage alteration in patients with tongue cancer in TCGA.List of differentially expressed genes obtained from Tongue cancer (A). List of Gene Ontology categories from TOPPFUN enrichment analysis for tongue cancer gene entities (B). List of KEGG and Reactome pathways obtained from TOPPFUN enrichment analysis for tongue cancer gene entities (C). List of genes altered (gene expression) in >10% of the TCGA tongue specific cohort (D).(XLSX)  Click here for additional data file
Genes (325): ABCB10 ACTL6A ACTN1 ACVR1 ADCY4 ADPRHL1 AJUBA AMMECR1 ANO1 AP2M1 ARCN1 ARHGAP5 ARL13B ARL14 ARMC10 ATG3 ATP13A3 ATP1B3 ATP2C1 ATP6V1C1 ATR AXL B3GNT5 BAIAP2L1 BET1 BPGM BPNT2 BRIX1 CA2 CAND1 CAPRIN1 CCDC91 CCT2 CCT5 CD274 CD47 CDK2AP2 CDK8 CEP126 CHCHD2 CHMP1B CLPTM1L CMBL CMSS1 CMTR2 CNOT12 COL4A5 COPB2 CPNE3 CSE1L CSTF1 CTBP1 CTHRC1 CTSA CYP27C1 CYRIB DAP DBR1 DCAF13 DCBLD1 DERL1 DGAT1 DNAJA1 DNAJB11 DPM1 DPP3 DPY19L4 DTX3L DUSP14 ECT2 EDEM2 EIF2S2 EIF5A2 EIF6 ELAVL2 ELOC ELP4 EMC2 EPPK1 ERGIC3 ERLIN2 ESF1 ESRP1 EXOC5 EXOSC3 EXT1 EXT2 FABP5 FADD FASTKD3 FERMT1 FLRT3 FOXM1 FSCN1 FXR2 FYTTD1 FZD6 GFUS GMPS GNB1 GOLGA5 GOLPH3 GPR87 GSDME HAUS6 HIRA HLTF HOXA1 IGF2BP2 IL1RAP IL7R IMPACT INTS13 ITFG1 ITGB1 JAG1 JAM2 KDELR2 KIF16B LACTB2 LGALS1 LIG4 LPCAT1 LRRC58 LRRC66 LY6E LY6K MAFB MAN1C1 MAP4K5 MAPRE1 MBD4 MBIP MED20 MED30 MED6 MFN1 MGME1 MRGBP MRPL15 MRPL3 MRPL47 MTFR1 MTMR12 MYH3 MYH9 MYL11 MYLK MYO10 MYOG NAA50 NBN NCBP1 NCBP2 NDUFB4 NID2 NIFK NISCH NOL11 NSFL1C NSUN2 NTAQ1 NUDCD1 NUP155 ORC5 OSBPL3 OSMR OSR2 OSTM1 OTUD6B P3H2 PAK2 PANX1 PARP9 PCBP1 PCDH7 PDCD10 PDGFA PDIA6 PDP1 PFDN4 PHLDB2 PIGU PIGX PIK3CA PIP4K2C PLEK2 PLEKHF2 PLGRKT PLOD2 PMEPA1 PNPT1 POLR1F POLR2K POLR3F PPFIA1 PPP1CA PRKCD PRKCI PRKDC PRNP PROCR PRSS23 PSEN1 PSMC2 PSMD12 PSMD2 PSMD3 PTHLH PUF60 PUS7 RAB14 RAB22A RAB38 RAB5C RAD21 RAI14 RALY RBM7 RECQL RELN RFC4 RGS20 RHOA RIDA RIGI RIN2 RIPK2 RMP64 RNF13 RNF6 RPL8 RPN1 RRAS2 RSRC1 RTCA RTP4 RYK SACK1H SCRN1 SEC23A SEC61G SENP2 SERPINH1 SIAH2 SIRPB1 SKIL SKP2 SLC10A3 SLC25A32 SLC35A5 SLC39A4 SLC39A7 SLC71A2 SMURF1 SNAI2 SNRPB SNRPB2 SPAG1 SPIN1 SRD5A1 SRP54 STARD3NL STAT2 STK3 STOML2 STON2 STYX SUB1 SULF2 SUMF2 SUPT16H TATDN1 TBC1D23 TBCCD1 TBL1XR1 TCEA1 TCFL5 TDRD7 TENT4B TERF1 TFG TFRC TGIF1 THBS1 TM2D2 TM9SF2 TMEM138 TMEM185B TMEM230 TMEM267 TMEM68 TMX1 TP63 TPD52L2 TPST2 TRAM1 TRIB1 TRIP13 TRMT10C TRMT112 TRMT6 U2SURP UBE2L3 UBQLN1 UBXN7 UCHL3 UFD1 UMPS URI1 VWF WDR70 WWTR1 XRN2 YIF1A YKT6 YWHAE YWHAZ ZC3H7B ZFAND1 ZMPSTE24 ZNF548 ZNF639 ZNFX1 ZNRF2
